Source: Rummagene, which extracts columns of genes from supplementary tables. Genes are given as human symbols even where the study used another organism, and not in the table's order.

Genes (327): A4GALT AACS AADAT AASS ABAT ACACB ACAD9 ACADM ACADS ACHE ACMSD ACOT12 ACOX1 ACOX2 ACSL1 ACSL3 ACSM1 ACSS2 ADA ADH5 ADO ADSL AFMID AGA AGL AGMAT AGXT AGXT2 AK5 AKR1A1 AKR1D1 ALDH4A1 ALDH5A1 ALDH6A1 ALDH7A1 ALDOB ALG1 ALG12 ALG2 ALG3 ALG5 ALOX5 AMACR AMD1 AMT ANPEP AOC1 AOC3 AOX1 ARG2 ARSA ARSB ASAH1 ASNS ASPG ATIC AUH AZIN2 B3GALNT1 B3GALT4 B3GNT6 B4GALNT1 BAAT BCAT1 BCAT2 BCO1 BPNT1 C1GALT1 CAD CAT CBR1 CBS CD38 CDIPT CDO1 CERK CHAT CHDH CMPK1 COASY CPS1 CPT2 CRAT CROT CSHL1 CTH CYP11A1 CYP11B1 CYP17A1 CYP19A1 CYP27A1 CYP51A1 CYP7A1 DBT DCK DCT DCXR DDC DDO DECR1 DECR2 DGUOK DHCR24 DHCR7 DHFR DHODH DMGDH DOLPP1 DPAGT1 DPYD DTYMK DUT EBP EHHADH ENTPD4 ESD ETFDH ETNPPL FADS1 FADS2 FAH FASN FCSK FDFT1 FDPS FLNB FPGS FTCD FUCA1 FUCA2 FUT1 FUT8 FUT9 GAL3ST1 GALC GALE GALT GAMT GART GATM GBA1 GBE1 GBGT1 GCDH GCNT1 GCNT2 GCNT3 GDA GFUS GGCT GGT1 GGT5 GLA GLO1 GLUD1 GMDS GMPS GNE GNMT GNS GOT1 GOT2 GPD1 GRHPR GSR GSTZ1 GUSB H6PD HAAO HAL HGD HIBADH HIBCH HMGCL HMGCR HMGCS1 HMGCS2 HNMT HPD HSD11B1 HSD17B2 HSD17B3 HSD17B4 HSD17B7 HSD3B2 HSD3B7 IDH2 IDS IDUA INPP1 ISYNA1 ITPA IVD KDSR KHK KMO KYAT1 KYNU LCAT LPO LTA4H MAN1B1 MAN1C1 MAN2B1 MANBA MCEE ME1 ME2 MGAM MGAT1 MGAT2 MGAT3 MGAT5 MGLL MIOX MLYCD MMUT MOGS MPST MTAP MTHFR MTR MVD MVK NAGA NAGK NAGLU NANS NIT2 NME4 NMNAT1 NMRK1 NNMT NNT NT5C3A NT5M NUDT5 OAT ODC1 OPLAH OTC OXSM PAH PCBD1 PCK1 PCYT2 PDE9A PDGFB PFKL PGD PGLS PGM1 PGM3 PHGDH PHOSPHO1 PHYH PIGL PIGQ PIK3C2B PIPOX PKLR PKM PLA2G7 PLCB1 PLD1 PLD2 PMVK PNMT PNPO PPAT PPCDC PPCS PSAT1 PSPH PTDSS1 PTDSS2 PTEN PTGIS QDPR RDH5 RENBP RPE RPIA SARDH SC5D SCD5 SCP2 SGSH SHMT1 SLC27A2 SLC27A5 SOD1 SOD3 SORD SQLE SRM ST3GAL1 ST3GAL2 ST3GAL3 ST3GAL5 ST6GAL1 ST6GALNAC1 ST8SIA1 ST8SIA5 SULT1A1 SUOX TALDO1 TBXAS1 TH TK2 TM7SF2 TPI1 TPO TPTE TREH TXNRD1 TYMP TYMS TYR UGCG UGP2 UGT1A1 UGT1A8 UMPS UPB1 XDH XYLB
Column: media-2.xlsx-Supp_Table_5-Unnamed_7
Caption: PP3_Moderate and PP4 criteria, thereby allowing us to re-classify the VUS to likely pathogenic (**Supplementary Table 1**)

Genes (8): ACADVL CPT1A CS IDH3B PC PPARA SDHB TOMM20
Column: media-2.xlsx-Supp_Table_6-Supplementary_Table_6_List_of_qPCR_primers_used_in_this_study
Caption: PP3_Moderate and PP4 criteria, thereby allowing us to re-classify the VUS to likely pathogenic (**Supplementary Table 1**)

Paper: PMC9915603
